Paper: PMC9763110
Gene lists read by software from the paper's tables and supplementary files (Rummagene). Names were converted to human gene symbols, whatever the organism studied; row order is not kept.

Column: 41380_2022_1776_MOESM9_ESM.xlsx-ST6-Unnamed_1
Caption: in any of 46 different gene-sets related to the brain and nervous system and **7**  Supplementary Table 7
Genes (1450): ZNF480, PDE11A, WDR5, SNRPA1, SEMA5A, KCTD13, COL5A1, XYLT1, MED22, DYNC2H1, SDHA, ANKRD36, LUZP2, CHTF18, AUTS2, KLHL17, AK3, ZIC1, LIMS2, NR4A1, FARS2, TMEM240, GRIN2D, INTS6, ARID4B, GRIA1, AHR, LRFN5, PRPF31, ACOT2, PRSS22, BCAM, RANBP2, ALDOA, FGFRL1, ASPHD1, SMCHD1, TRNT1, BTN2A1, SYT16, HENMT1, BDH1, CTDP1, SMIM15, HSBP1, CAMK4, MRGBP, RALYL, PCDHGC5, SNAP91, TBX6, CHLSN, RANBP1, PIGQ, PLEKHH2, ZNF444, SEMA3A, ZNF618, GNG7, PCDHGC4, TUSC1, RCOR3, SOCS6, WDR59, PTPRM, SLC25A1, DVL1, NXPH1, FMR1, SRRM3, ADNP, MUTYH, ABLIM2, CNTN4, FBRSL1, NPHP4, BCL2L13, STAC2, AURKA, RGS7BP, DIP2C, RYR2, FNIP2, RBCK1, KCNJ11, ATXN2L, COMMD7, SPNS1, TDRP, CHSY1, TM9SF3, NSUN6, MAP3K4, UXS1, CLTCL1, NDN, NAGPA, PLEKHM2, CLSTN2, HECTD1, KCNB1, CEP104, KCNRG, F7, LTBP1, PHC2, SLX4, RPTOR, PIP5K1B, PCSK6, MED15, IFITM1, TMX4, FAM20C, WDR36, TCFL5, RAB27A, YWHAG, OTOA, WDR70, DPP10, OXR1, MDH2, FKBP15, CNTN6, ERBB2, CANX, KAZN, ZNF566, PWP1, DPY19L3, CPVL, MVP, GPR17, TFDP1, PPL, CPS1, KIRREL3, TPP2, TNFRSF19, BCKDHB, MAPK12, RALGPS1, DRD5, SCLT1, ENPP6, KCNMA1, MESP2, CLVS2, EBPL, DCLK2, SHISA9, DIAPH1, SMG9, SLC12A3, UBE2G2, ZBED4, PLOD2, SH3TC2, FOXN2, TCAP, KAT6B, TUSC3, AP3S2, NEGR1, CELSR1, SIPA1L1, RCBTB1, TNKS, HDAC10, PPP2R2A, ZNF254, PCGF2, DPYD, NIT2, RUFY1, SALL3, DRC9, WNK1, EMP2, SLC35B4, HDAC9, PSPC1, MPHOSPH8, GNB1L, SLC2A11, DLG1, B3GALT6, PTTG1IP, CISD3, BTBD9, EIF3C, MYBBP1A, PCGF5, BCL9, ZNF726, PEBP1, ACAT1, METTL22, RNF166, COL24A1, NINJ2, ADAT3, TSPAN13, ANKS3, MGAT4C, ZNF236, ZNF106, ZC3H3, MAST4, FNDC3A, CNTNAP4, ZNG1A, HAGHL, PIEZO2, ZNF528, PDXDC1, MORN1, AKR1C3, PRL, TUFM, VAV2, NCAPH, SKI, EPN1, RNF130, MECP2, MICU3, SLC5A7, SCAF8, CDC34, SNCAIP, HCN1, CCR6, RNGTT, DCAKD, KLHL22, ZNF71, SYT9, CRBN, TUBGCP5, GATA4, SLC7A5, RBFOX2, ULK1, TMEM65, MYO6, MADCAM1, CYP11B2, ST6GAL1, HAUS6, EPHA7, RTN4R, MYO16, PICALM, ZDHHC2, SFSWAP, FUT8, DOC2A, EVC, ITIH5, IGF1R, RPL13, MRAS, GRM8, SLC8A1, G6PD, TACC2, RORB, MGMT, SRPX2, ETFB, PDIA2, NCKAP5, TM6SF1, EIF3B, FSTL5, TXNL4A, PPM1B, ACSL1, TAOK1, PLCB4, PIK3AP1, DRC11, LRPPRC, CCNL2, IMP4, CDR2, CDH15, PRSS35, WBP4, MLLT6, TMEM178A, TIAM2, ANKS1B, TRPM6, MMP17, SOX5, INO80E, MVD, SACS, CBS, THOC1, PTPRK, SYNCRIP, BLOC1S6, TM7SF3, MAPRE1, GOLGA2, EXOC3, ZNF880, GBE1, NME4, SEMA4F, COX11, ROBO1, CHRM5, LMF1, OTUD7A, SUMF1, HTR2C, SEC14L5, ABR, GCC2, PDCD6, RPL19, IFITM2, ZNF260, MMP16, ISOC2, DGKI, EPPK1, CACFD1, TRIM52, TUBGCP3, FBXL7, GALNT9, PTPRT, VPS25, ZFP82, ZNF93, LRRC49, LRCH3, GLDC, DDT, LENG8, FYN, EEF2K, ZFHX4, STARD7, HDAC4, TRIP13, NR4A3, MAPK3, CDK14, PTPRD, DUSP2, MZT2B, TSNAX, DGCR2, KIAA1217, EIF2B3, CHL1, GREM2, SIX3, TNFRSF11A, COLEC11, NDUFV3, GPR137B, SLC52A3, PFKP, RUNX1, EP400, CCNC, PRRT2, FAT1, CA1, STXBP4, TIMM22, MAPK11, KCNJ2, CLN8, WFDC1, PRODH, GRM7, AFG2A, SCCPDH, LYST, NFIA, PITPNM3, TUBGCP6, MIEN1, RGS7, FKBP3, DEPDC1B, ADCY2, TENM2, ZNF362, VPS37A, TEK, MINK1, MRPL40, ARVCF, NEUROD2, NBAS, FSHR, TLR3, RPA1, LFNG, UBE2J2, SGPP1, TSPAN6, BRD3, TBC1D9B, NLRP3, ATG7, TCF25, GRAMD4, TCF7L2, PLXDC2, RWDD2B, PUS1, PPP1R12A, TCF12, SRFBP1, MFHAS1, RAPGEF2, PSD3, CACNB1, CACNA1H, HNRNPH1, ZHX2, PID1, C9orf72, RPS21, FANCA, ZNF43, ABCC4, PPP1R1B, STS, MLYCD, SLC35F2, AHCTF1, BLVRB, NAT1, F11, PTPRG, MBTPS1, RTEL1, SEMA6A, PARP10, RNPC3, WDFY2, BBOX1, TAF1C, FGF20, MSANTD3, SCG5, MYH8, CORO1A, TMEM100, CSMD3, DGKD, CENPN, PALLD, TEX10, CTNNA2, FAN1, PTPRN2, CERK, TANGO2, PSMB3, SLC6A13, CCDC138, ANK2, VLDLR, SNRNP25, PLCB1, TMEM219, DMRT3, ZMYM5, ADNP2, DCUN1D2, MGAT4B, KCNIP4, MTAP, ZNF83, HSDL1, CDH13, ZC3H18, CPPED1, EVI5, MRPL20, OR10A5, VAT1L, MON1B, ASB7, FZD10, KCTD7, APC2, NUDT1, LTN1, SH3RF3, DSCAM, SLITRK2, MOB3B, ULK4, LRRN1, FAM184B, MMD2, INTS10, ZNF680, OLFM3, MAGI2, EBF2, ASIC2, RGPD3, RBP3, PHLPP1, THUMPD2, RBFA, CCDC112, GATM, LRRTM4, SURF2, AKR1C1, STRAP, HELT, SMYD3, CCDC85A, RGPD6, CTDSPL2, PMP2, NPAS3, RPUSD1, BRD9, MRPL28, RCOR1, ZNF721, TMEM132B, FLYWCH2, TTYH1, RRN3, RASGRP1, DUOXA2, MAGI1, CACNA1C, CHRM3, RNF14, ABTB3, COLEC12, BMP2K, TMEM127, ZNF541, CSTF2T, SLC36A1, ERC2, COL4A2, CHST12, CYB5A, GALNT14, THOC6, MYH11, NECAB2, CCT8, TMEM51, ARHGAP11B, NIPA1, SBF2, AKAP11, AK9, RAB39B, PMP22, SLC35F1, SWT1, SMPD4, GABPB1, PRKCE, ENOSF1, AGAP1, ST8SIA4, BTAF1, ZNF883, FSD1, TMEM132D, RGS6, NTNG1, ANKS1A, CHD2, VPS9D1, FAM174A, NUDCD1, FAM3A, SNX8, VAV3, DGKB, ATM, KCNJ16, ZNF669, DOCK8, MTMR10, RNF10, SMARCD3, DNER, WSCD1, RPL35A, OPN4, FREM1, ADCY8, DPY19L4, C1GALT1, GPCPD1, YWHAE, ZNF804A, UFSP2, RMI2, TRPM1, TFPT, CLK4, ZNF107, ISG15, LAMA1, SPIN4, KBTBD6, KBTBD7, OSBPL10, ADI1, POR, SIRT3, PARD3, DAB1, SNX14, CNOT7, DECR2, WDR37, SLC6A5, PNMT, ACSF3, SLCO3A1, SDF4, MYO5A, PIGU, LRRC4C, SPNS2, TIMM13, CNTLN, FANCM, DLC1, TSPAN4, EXOC6, ACAP2, PDE1C, RWDD2A, CHRFAM7A, MIB2, TPK1, RP9, KCNA5, OPCML, ERBB4, TENM3, SSH1, F13A1, KCNQ5, MICALL2, SLC38A10, PHF14, DOCK4, HAUS4, CHRNA7, SLC16A7, CNTN5, DMD, NINL, SUV39H2, YTHDC1, MAPK8IP3, PCDH9, GRID2, MME, NCAPG2, MXRA8, TEX2, SPPL2B, ZIC4, DMXL1, BCR, NOC2L, PDE8B, RCAN1, TBCE, PRDM16, XRN1, APC, B4GALT5, NUP155, CMC2, STK32B, OPN1MW, EMP3, COTL1, CPNE7, BCHE, GRINA, HSPBP1, PLCH1, CWC25, ZFP37, BNC2, DPF3, MCTP1, FHIT, FABP5, PRMT5, LAMC3, SYNRG, CNOT3, NT5C3A, SNX6, FOXD4, USP16, CDKN2A, SH3PXD2A, SHISA7, ZNF506, CASP3, ZNF407, FAT3, FOXQ1, CYFIP1, EMC7, RGPD5, IQSEC3, TYMS, ABCC6, UGGT2, UBXN7, MGRN1, CFDP1, IFT43, RAP1GDS1, ARHGAP32, HIRIP3, AURKAIP1, SLC24A2, RSPO2, SOX21, RPS6KA2, ZNF718, LRP1B, SEMA3D, CHODL, ENY2, IFT38, IMPA1, LHFPL3, SORCS2, TAX1BP3, ENTREP2, MSRA, UBN1, MTUS1, PELP1, SORBS2, SPRY2, ZNF276, MAT1A, SEMA3C, ALDH1A3, SUMO3, CNTNAP2, IDUA, BANP, ZNF682, ZNF677, SHROOM2, TMEFF2, SLC2A6, HSBP1L1, BRD1, STX8, DEF8, PIK3R3, SLC6A12, PCM1, NT5E, CWC15, MACROD2, SQSTM1, CYP26A1, KATNBL1, RGS12, RFX7, ATAD3A, LTC4S, OLFM1, SMARCB1, PMM2, TRAPPC12, TPGS1, ATP2A1, CTNND2, PRKG1, RNF180, KCNV2, MYL12B, DUOXA1, SLC1A1, SNX13, TSPAN14, DYDC2, HEATR5A, ITGAE, GAD2, METRN, NOC4L, CDK10, PDLIM3, DLGAP5, SOX1, EEIG2, RPL31, DBNDD1, GPR39, MED16, ADIPOR2, PCDHGA2, TIMM23, KCNV1, TBX1, HIRA, ARL9, PCID2, SH2B1, SEZ6L2, CTBP2, CNDP1, REXO4, GLOD4, CD151, ZNF496, PIAS2, PAGR1, BHLHE40, NUP93, SPRY1, MPG, DUOX2, LYRM4, ADAP1, OPN1LW, LNP1, PELI2, ZSCAN2, FAM135B, RXRA, CHST11, PEX10, DPM1, COXFA4, HNF1B, SCN5A, MED1, SEC11A, GPR179, RIC8A, XKR4, FAM107A, NIPA2, NRG3, DLG2, LDB3, FBXO33, OGFR, UBE2L3, ERCC5, STARD3, DAP3, MEF2A, NREP, TMX3, CSGALNACT1, YES1, MYO18A, EDARADD, CDC42EP5, GPRIN3, GBX1, SCAPER, NBPF14, GSTT1, NCK2, RAF1, MAD1L1, TNFRSF12A, KANK1, CCDC3, ZNF365, TXN, ZNF592, NPAT, DYNC2LI1, CCDC78, PPP2R1A, TOX2, GPC5, ADCYAP1, ACAP3, CCDC127, KIF22, ZCCHC2, ZNF814, KPTN, ICA1, STRN3, RBFOX1, IFITM3, UBE2S, ARHGEF9, GCSH, PLEC, CAP2, FAM174B, ABHD12, SPATA13, ZNF138, ERC1, CUL5, SLC31A2, USP14, PCDHGC3, CACNB2, PXDN, NAPA, NOVA1, RABGEF1, AKR1C2, CNRIP1, CDK5R1, CRK, CABIN1, PIK3C3, SPRED1, RER1, NPHP1, DRD3, TMEFF1, DUSP14, EBF3, ZNF493, PAM, PTEN, VMA22, ERICH1, SNRNP200, B4GALNT4, NTM, TPPP, CCSER2, KPNA3, CLIC2, SURF1, KLHL1, ACOT1, KCNN2, ARHGAP11A, FAM13A, NUBP2, PDE1A, PACRG, CLDN9, HAUS3, PGM3, TMEM18, PSMD13, COL26A1, GRIK2, BCAR1, LUC7L, RGPD1, SYTL4, VBP1, GRM1, KIF14, FAM229B, DGCR6L, CLDN10, NRXN3, SPATA2L, UQCRC2, PSMF1, BECN1, MRPL45, MTR, PRKCZ, USP7, SLC25A4, CBFA2T3, ACVR1B, KDM5A, PLCG2, ZNF512B, LENG1, PPP1R21, SPTBN4, GNG13, GDF10, FAT2, ATP13A2, SPOCK3, GMDS, KBTBD11, RAB11FIP3, ZNF766, RAB23, RRAGA, ARHGEF5, TRAPPC9, SURF4, OSBPL5, FIBIN, CAMK1D, TEX30, PAICS, BUB1, USP8, MPHOSPH6, MAPK8, COQ7, IRAK1, SLCO1C1, SEMA4A, INSR, TXNRD2, PKNOX1, RAB40C, TRMU, PI4KA, ABAT, KLC1, PAIP2B, ATP6V1E1, METTL9, SH3GL3, ZNF652, TMEM170A, FBXO25, DBH, ADAMTS13, LASP1, POLR3K, BMPR2, SPAG16, CDC45, SNTG1, PPP6R1, MAZ, HAPSTR1, ZBTB33, NCOR1, TRPM2, IFNB1, C19orf25, SCARF2, ST18, ZNF415, PDE4D, XRCC4, CACNA2D3, MTHFD1L, SH3YL1, USH2A, PPAT, IQCJ, CTNS, TANC2, SYBU, ZNF160, ARHGEF10, CHN2, FA2H, GAB3, ZZEF1, NYAP2, PLXNB2, ERP44, MIMS2, ST3GAL5, DDAH1, ESRRG, RPL7A, F10, SPRYD7, SLITRK3, SETMAR, VAMP7, ULK2, TRPM7, SCHIP1, PPP4C, BNC1, CIAO1, TFRC, COX7A2, RPL9, WDFY4, GPC6, KIF26B, KCNN4, XKR6, SLX9, NUCB2, ASPA, SMCO4, FOXD4L6, EXOC4, SERTAD3, PTPRE, DEFB1, SHD, PSMD11, ATP2C2, RP1L1, CNST, TIMP3, ZNFX1, PPP1R13B, ABCC8, AGRN, WWOX, PLXDC1, APBA2, SIGIRR, SGCD, IFI44L, ZNF74, DLGAP2, DNMT3B, RGMA, TAS1R3, PRPF40A, UNC13C, GRIN2A, GRIP1, MAP3K7, OCRL, TACR1, ZNF841, ALG1, AGPAT5, HCFC1R1, SRCIN1, STX17, STYXL1, TRIM2, SLC25A26, FGF12, FLYWCH1, SLC15A2, DZIP1, JAK2, NUDT16L1, FGF14, ZNF100, NPRL3, BIRC6, COL27A1, CDYL2, DERA, MAML1, KIAA0513, ZSWIM5, RNLS, CADPS2, BCAT1, ABHD2, POLR3C, ELFN1, GNAI1, RNASET2, ACTN2, IGLON5, NOL4, NELL1, CDH18, CDIPT, BRSK1, ME1, ROBO2, COMT, IRF2, SLC12A6, PLGRKT, PPP3R1, BIVM, DTD2, ASAP1, GRM3, MAGEL2, ALX1, QPRT, CD19, FAM149A, C22orf39, CSTF1, TRIM13, SULT1C4, IKBKG, SPPL3, KHDRBS2, SORD, PIGL, BRAT1, RNF170, YY1AP1, HES4, SYN3, B3GAT1, COL11A1, C16orf89, TBC1D23, TJP1, KCND2, FYTTD1, NAA16, EXOC2, SMARCA1, CAB39L, SCN2A, TIPE3, ZNF207, FMN2, RYR3, ZNF488, SLC2A13, HGSNAT, CTU2, POLR1A, USP10, MCF2L, GAS7, CFL2, PNPLA4, PLEKHG4B, PRKX, EIF3J, ARAP2, MCPH1, AHRR, NLGN4X, R3HDM4, PFKL, KCNQ1, SPPL2A, PCDH10, BCL2L11, NAT14, EFNA5, MIF, TRPV1, THSD7A, SUSD4, P2RX2, SYT10, AGPAT3, CHMP1A, PCLO, CHST6, NEIL3, GALNS, GTSE1, PRPF39, TSLIG3B, EMC4, ERN1, FMNL2, EMC6, PCDH15, VPS53, NTS, PIP4K2B, TGFB3, ASAH1, POLR2L, ADARB1, VWA1, CLMN, SLC9D1, PITRM1, CDK12, RNF115, PRPF6, SSU72, ANKRD37, CYBA, CSTF2, RNF216, ACP1, SYNGR4, BEND5, CSMD1, FBXL20, NID1, ST6GAL2, NDE1, IFI44, SNCA, SWI5, MYT1L, ZNF385D, IL1RAPL1, HOPX, DGCR8, ARHGAP23, CLIC4, SHC2, COA3, GABRG3, NFATC2IP, ZMYM2, LPIN2, TNFSF11, DPP6, PARG, MYO1D, DACH1, RPL23, APP, DLGAP1, PDGFRA, GINS1, SNX19, RTTN, AIPL1, AP5Z1, LMNB2, ZNF33B, SENP6, RHBDF1, RTP1, LDLR, STK38L, PUSL1, DOK7, TAOK2, LAMA5, PDE8A, ZFP1, SMARCA4, C2CD4C, MDGA2, KLF13, COX7C, STOX2, NPAS2, SPG11, POLE3, ADAMTSL2, CAPN3, GNG4, RPSA2, ARL6IP6, AGA, MTMR7, NETO1, FBXW4, DOK6, SH3GL2, TRAPPC2L, NXN, CLASP1, ANKRD36B, RUNX3, ACTR3B, DNMT3L, CLDN5, ZNF675, ZNF587, NRXN1, SLC12A7, ANKRD17, CORO1C, DIO2, ZDHHC8, GABRD, LIMS1, GEMIN4, SRP72, GNAZ, NDUFA3, TTC28, DNAJC3, CADM1, AGPAT4, HSD17B2, SLC44A5, RNMT, AEBP1, AXIN1, SIX2, MASP1, NTAN1, LRRN3, ZNF253, IFT74, NALF1, YPEL3, TRAPPC10, AIRE, NDUFAF2, CADM2, NOMO1, TMEM150C, PLA2G4C, CUL4A, EVC2, SCAMP4, C4orf33, IL33, SOCS7, MGA, DTNA, MED21, SHF, COL9A3, ZFYVE21, SPIRE2, AKR1A1, SCIN, ZNF91, CCDC77, SORCS1, CARHSP1, ARHGAP31, SLC25A46, TIMM21, PHF11, TRMT2A, AMOTL1, DDX27, HBE1, CTSC, SLC9A3, ZSWIM6, RPL28, AKR1B1, ABL1, SPG7, RGPD4, NCAM2
